Source: Rummagene, which extracts columns of genes from supplementary tables. Genes are given as human symbols even where the study used another organism, and not in the table's order.

Genes (544): ARSK NDP YPEL3 GPR39 F2RL2 NDRG1 FGF5 CERS4 C2 METTL21A RASD2 HELLS IFI44 EMB TBX18 ACKR3 CDH5 KIAA0040 PSPH ZNF302 VEGFA WARS1 AMN1 NUPR1 LPXN KRT81 HMGN3 KYNU FMN2 PLCE1 SFMBT2 BRCA2 IL33R PTHLH ESRP1 LYPD3 GRAMD1B YPEL2 ARGLU1 SOST GNG4 H3C6 ZNF860 CRELD1 HBP1 HOXA2 CCNE2 DEPDC7 TNC SCG5 IL24 UTP20 ZDHHC21 S1PR3 NIN TIGAR HOXB6 H2AC7 NDRG4 IL1RN EML2 PSTPIP2 ADGRG2 CEMIP RGS4 CIITA TBX3 KCNMA1 ADD2 KDM7A HMMR ANKRD18A TMEM163 NR1D1 ADI1 EYA4 LFNG CPM KRT5 KRCC1 LAD1 SAMD9 ZNF480 DBP FAM111A PSG5 XRCC2 SAMD9L H2AC13 MEIS2 IGF2BP1 SULF2 PARP8 GRAMD1C COQ8A CIART LCP1 NOG SPARC GKAP1 LCMT2 RNF128 MACF1 PROM2 BRIP1 ZNF326 IFI44L CD34 PPM1J ABCG1 PSAT1 EPB41L4A INHBB CDKN2B SOX15 HOXA5 EDIL3 FAM111B ABI3BP IL20 TAF9B YPEL1 RANBP6 H3C12 ACOX2 ACER3 GDA CDCA7 ARHGDIB GDAP1 SOCS4 TNS4 SPDEF DAAM1 ABCG2 PKD1L1 PRDM8 TIPARP GINS4 NF2 GDF15 LRRC75B LOX PSG9 GSN TMEM156 THSD4 PTGFRN ACTA2 FBLN7 LY6K SPOCK2 PHGDH C7orf25 SIK1 CDH1 PHACTR1 ACSF2 OSBPL5 PDK4 SURF2 PPP1R10 TLR3 STC2 CHN2 SLC27A2 ZC3H4 LEPR NCOA5 C1R HOXC13 FAT3 FXYD3 GYG2 TCP10L CERCAM MAPDA TBC1D8B ZNF174 TP53I11 GAA PHTF2 PDE8A RAB3B CACNG4 H3C4 PAPPA CHRNA5 DRC8 HR C1orf52 FNDC4 LOXL4 VDR RAB3A SLC35E3 SPINK4 TRIML2 PIM1 CD109 ANKRD18B OAS2 MKRN1 DMXL1 SLCO1B3 MYH14 COL5A2 HDX BAZ1A HTRA1 ZNF268 CHRM3 MOCS1 SEMA3A CDKN1C FOXA1 GPRC5B INTS7 SERPINB5 NETO2 SLC16A4 TSPYL5 PTP4A3 SYT14 C6orf141 PCF11 DTYMK OASL NOX5 AGR2 REPS2 ZNF114 TRHDE TMEM154 POPDC1 SFPQ TPM2 CFB HMGN5 CCNG2 DDX60 PADI2 CLDN1 LRRN1 MYO5C DST FERRY3 RIBC2 ARHGAP28 SERPINE2 ALDH1A3 SEMA3D SLC19A3 UST CDH2 ID2 EXOG IFIT2 PAM GJC1 TMEM52B MOXD1 NRIP1 CACNA2D4 RTN4RL1 LTAP1 COX20 TGFBR2 CD24 DOCK10 DLL3 NLRP2 PRMT6 OXTR BCL6 PCSK5 BRCA1 IRAK3 ACSM3 EVI5 WDR76 GNG7 PREPL MB OSMR LGR5 H3C8 TIPIN CH25H OXCT1 CDKN2A FLRT2 GEN1 KLK5 ABCA1 MRTFB PIK3R3 PNPLA3 H3C11 ZNF713 ANK2 SORCS2 CSF3 MYLK KLHL7 CLK1 MBNL3 EPHA1 CD44 CD55 IL32 ITGB3 TM4SF1 PPIL6 GASK1B SYTL2 AKR1C2 SLAMF7 BRI3BP FAM120AOS CDH18 COBL TBXAS1 LRRC8B KLHL24 ZNF716 SNX10 SACK1B CA5B GRHL2 LANCL2 UPK1B HECTD2 OLR1 PPP1R3B DYNC2H1 BCHE PSMD12 CFHR1 EPGN DUSP8 TMEM40 AIF1L RTN2 CPA4 H4C13 GNG2 H1-5 MCM10 ZNF718 FAM13B SEZ6L2 SLFN11 SLC4A11 DDR1 CLSPN DIDO1 KLF9 NDUFAF1 TEX30 CYB5D1 SFRP1 IKBKE POP1 EXO1 GKN2 VGLL1 HSD3B1 SLIT2 IQGAP2 AMMECR1 VXN CHAC2 MARCHF4 H2BC9 FCGRT CMKLR1 SP140 PLA2R1 H2BC26 WDR73 TMEM8B TSTD1 FKBP10 TMPRSS2 H2AC16 SNTB1 RAB25 CXorf38 GATA3 H3C7 AMN BCL2L11 CDH13 VRK2 SPOCK1 GRAMD1A PKP1 ALPG P4HA1 H4C8 AADAT BRINP3 IL6 PCBP3 TCF7L2 CNTLN HOXA7 SYT16 TSPAN1 DIO2 SNTA1 ID1 MXI1 CFH RALGDS NAA40 B4GALNT1 ULK2 PRTG SERPINB8 STON2 RGS9 HOXA9 RTKN2 IL1RAP H2AC8 SEMA4G NNMT JARID2 NALCN TFPI TSEN2 MSX2 POFUT2 MCM4 KCNQ5 MMP16 LYPD1 ELAVL2 AARD SLC19A1 HOXA3 EDN2 MARVELD1 FGF2 ZNF611 H2BC14 ADAMTS6 PLIN2 PCDHB2 MAL2 STAB2 TLR4 TCEA3 TXNIP SREK1 ZNF33B ANPEP ZNF583 S100P RNASE4 SFXN2 SAT1 SLC16A1 SYNE3 ANG CSNK1G1 CYP3A5 MAGED2 DNALI1 P2RX4 MSI2 PSG4 BTN3A1 H2AC4 TMEM71 LEF1 CDC50B LIPG GPR75 ARHGAP8 LATS1 PECAM1 HMGA2 SLF1 DSCC1 MAL ARHGAP31 LONRF1 CDC6 ANKRD2 BNC1 MGP IRX2 TP53I3 SPAG4 CDH3 DNPH1 SLC2A14 SLCO4A1 DMKN SLC2A3 SH3BGRL2 CTSF RNASE1 ZNF804A UBE2G2 H4C4 IFITM1 C8orf48 PPM1H DRAM2 TTC39C VSNL1 ACAT2 PIGM FERMT1 HDAC5 ZG16B NEDD9 ATRIP PIGW FIGNL1 FSIP2 APOL2 KLHL9 YPEL5 KLK6 C1QTNF1 TCP11L2 EXO5 ABCA2 ADAT1 SLC16A7 GPATCH4 SP100 HERC6 RAD51C ATF3 MPZL2 MTAP ATPSCKMT H4C5
Column: oncotarget-08-88421-s002.xls-Sheet_1-Unnamed_1
Caption: data obtained from the MDA-MB-231 cells treated with 2.5μM SID peptide for 24 hours (**Supplementary File 1**)

Genes (9): FGF5 HMGA2 TGFBR2 FGF2 LEF1 TCF7L2 PIK3R3 ID2 LOX
Column: oncotarget-08-88421.nxml--Symbol
Caption: Pathway analysis of expression microarray data obtained from the MDA-MB-2**3**  Genes involved in the regulation of the EMT pathway that are downregulated by 2.5μM SID treatmentFGF2FGF5HMGA2ID2LEF1LOXPIK3R3TCF7L2TGFBR2

Genes (36): TCF7L2 CD34 RAB3A CCNE2 SFRP1 CDKN2B MPZL2 INHBB TNC HOXA5 IGF2BP1 ACTA2 CTSF VEGFA LGR5 CDKN2A HTRA1 GATA3 DIO2 CDH1 MMP16 ADGRG2 ID1 SERPINE2 FGF5 MSX2 EDIL3 IFITM1 CDH2 KRT5 ALDH1A3 LEF1 MYLK BCL2L11 ID2 CD44
Column: oncotarget-08-88421-s004.xls-Sheet0-2000-2016_QIAGEN_All_rights_reserved
Caption: Pathway analysis of expression microarray data obtained from the MDA-MB-2**3**

Genes (35): CDKN2A SFRP1 CD34 CD44 MPZL2 ID2 MYLK LGR5 KRT5 CDH2 MMP16 ALDH1A3 LEF1 CDH1 FGF5 ADGRG2 VEGFA HTRA1 CTSF CDKN2B IGF2BP1 SERPINE2 HOXA5 CCNE2 MSX2 DIO2 RAB3A TCF7L2 INHBB BCL2L11 TNC EDIL3 ACTA2 IFITM1 GATA3
Column: oncotarget-08-88421-s004.xls-Sheet0-Unnamed_1
Caption: Pathway analysis of expression microarray data obtained from the MDA-MB-2**3**

Paper: PMC5687616
